Paper: PMC10538831
Gene lists read by software from the paper's tables and supplementary files (Rummagene). Names were converted to human gene symbols, whatever the organism studied; row order is not kept.

Column: IJO-71-3069.nxml--ID
Caption: significantly upregulated (P < 0.05) and 19 proteins were significantly downregulated in PDR proteome [**Table 2**]  List of dysregulated proteins in PDR vitreous along with their fold changes (P<0.05)A2MFGGHBA1FGBCFHITIH4IGHMPLGCA1ITIH2HBBAPOA4FGARBP4CRYAA2AFMCRYABFN1ZG16BC9F2C1QCORM1APOHA1BGSTATHIGHV3-74LRG1PGLYRP2LUMC3CPIGHA1GSNPRDX2SERPINA1AZGP1WIF1CPEAPOA2RS1SERPINI1KRT82ARG1CTSDTPP1PSAPEFEMP1APLP2B4GAT1SERPINA6OPTCCST3SERPINB4RBP3DSC1
Genes (53): C3 CRYAB APOA4 C9 LUM CST3 PRDX2 ARG1 C1QC PGLYRP2 LOC102724652 STATH ITIH4 B4GAT1 WIF1 KRT82 A1BG AZGP1 FGA SERPINB4 RS1 CP CFH APOA2 HBA1 RBP3 CTSD TPP1 F2 A2M HBB FGB ITIH2 FN1 SERPINI1 FGG CPE PSAP DSC1 PLG SERPINA1 APOH EFEMP1 CA1 OPTC ORM1 AFM SERPINA6 ZG16B GSN APLP2 LRG1 RBP4
